Gene lists read by software from the paper's tables and supplementary files (Rummagene). Names were converted to human gene symbols, whatever the organism studied; row order is not kept.

Genes (10): OR1C1 OR1E1 OR1A2 OR7E24 OR7C1 OR7A5 OR4D1 OR1A1 OR8B3 OR1D2
Column: molce-40-12-954.nxml--ORs
Caption: shows CAS-TM7 ORs are most abundantly expressed ectopically in the testis, liver and muscle (**Table 2**)  Ectopically expressed human ORs that have conserved PMLNPFIY motifTissue/Cell typeOR1E1OR1A1OR1A2OR8B3OR7A5OR7C1OR1C1OR1D2OR7E24OR4D1

Paper: PMC5750714
